Paper: PMC8141796
Source: Rummagene, which extracts columns of genes from supplementary tables. Genes are given as human symbols even where the study used another organism, and not in the table's order.

Column: Table_1.xlsx-Mice_phenotype-Protein
Caption: were then surveyed to identify all proteins that play functionally important roles during meiosis (**Supplementary Table 1**)  Click here for additional data file
Genes (163): AAAS, ABL1, ACACB, ADCY3, AGO4, AKAP1, ALKBH4, ASZ1, ATE1, ATM, ATR, BCAS2, BLM, BNC2, BRCA1, BRCA2, BRDT, BRME1, BSG, BUB1, BUB1B, C1orf146, CCNB1, CDC20, CDC25B, CDK1, CDK2, CKS2, CNOT6L, CPEB1, CUL4A, CYP26B1, DAZL, DCAF13, DLGAP5, DMC1, DMRTB1, DNMT3A, DNMT3L, EGR4, EHMT2, EREG, EWSR1, EXO1, FANCB, FBXO47, FKBP6, FMN2, FOXJ2, FOXJ3, FYN, FZR1, GGNBP2, GPR3, H2AX, HDAC3, HDAC8, HFM1, HORMAD1, HORMAD2, HSF1, HSF2BP, HSPA1A, HSPA4, HSPBP1, IHO1, INO80, KASH5, KAT8, L3MBTL2, LHX8, LMNA, M1AP, MAJIN, MASTL, MCPH1, MDC1, MEI1, MEI4, MEIOB, MEIOC, MEIOSIN, MLH1, MLH3, MORC1, MOS, MOV10L1, MRE11, MSH4, MSH5, MTDH, MTOR, NANOS2, NRG1, NSUN2, OVOL1, PABPC1L, PARP1, PCNA, PDE3A, PIWIL1, PIWIL4, PLK1, PMS2, POLD3, PPP2R1A, PRDM9, PSMA8, PSMC3IP, PSME4, RAD21L1, RAD51, RARA, RNF20, RNF212, RNF8, RPL10L, SALL4, SCML2, SCP2, SETDB1, SGO1, SGO2, SHCBP1L, SHOC1, SIRT7, SLC25A31, SMARCA5, SOHLH1, SOHLH2, SPATA22, SPDYA, SPO11, STAG3, STRA8, STX2, SUN1, SYCE1, SYCE2, SYCE3, TDRKH, TERB1, TERB2, TERF1, TEX15, TGFBR2, TOPBP1, TRIP13, UBB, UBE2B, UBR2, UHRF1, WASL, WDR62, XRCC2, XRCC6, YTHDC2, YTHDF2, YY1, ZC3HC1, ZCWPW1, ZMYM3, ZNF318
